Gene lists read by software from the paper's tables and supplementary files (Rummagene). Names were converted to human gene symbols, whatever the organism studied; row order is not kept.

Genes (12): CCL3, CXCL8, GNAI3, IL1R2, JAK2, MCL1, MLC1, PDGFB, PLCB1, PTH, PTPN11, SREBF1
Column: ijms-25-08586.nxml-Table_4-Gene_Name_40

Paper: PMC11354847
